Paper: PMC6910717
Gene lists read by software from the paper's tables and supplementary files (Rummagene). Names were converted to human gene symbols, whatever the organism studied; row order is not kept.

Column: v1.xml-Table_1-Gene
Genes (10): AKT1, IDH1, ALK, NRAS, EGFR, FBXW7, KRAS, KIT, PIK3CA, BRAF
